Paper: PMC9198220
Source: Rummagene, which extracts columns of genes from supplementary tables. Genes are given as human symbols even where the study used another organism, and not in the table's order.

Column: DataSheet_1.docx-0-Marker
Caption: and TNF-α for 25 minutes at 4°C (details of used antibodies are listed in **Supplementary Table 1**)  Click here for additional data file
Genes (7): IFNG, CD4, CD8A, TNF, CCR9, CD27, CCL5
